Gene lists read by software from the paper's tables and supplementary files (Rummagene). Names were converted to human gene symbols, whatever the organism studied; row order is not kept.

Genes (17): DNMT3B ECE1 EDN3 EDNRB GDNF KIFBP L1CAM NRG1 NRTN NTF3 NTRK3 PHOX2B PSPN RET SEMA3D SOX10 ZEB2
Column: ejh-65-s1-3289.nxml--Gene
Caption: a model of complex multigenic disorders, the new causative variants have been summarized in **Table 1**  Major genes with causative variants, which have been found in Hirschsprung diseaseRETNRTNGDNFGFRa1PSPNEDNRBECE-1EDN3NTF3NTRK3SOX10L1CAMNRG1PHOX2BZEB2KIAA1279SEMA3A/SEMA3C/SEMA3DDNMT3BPMX2b

Paper: PMC8636838
